Paper: PMC11794950 (part 3 of 3)
Source: Rummagene, which extracts columns of genes from supplementary tables. Genes are given as human symbols even where the study used another organism, and not in the table's order.

Column: 41467_2025_56590_MOESM6_ESM.xlsx-Sheet1-Unnamed_28
Genes (113): ACOT7, PODXL2, SLC6A9, XPR1, FBXL20, DRD3, TMEM79, GINS2, RPS19, TMEM132B, BUB1, CIMAP2, FGF17, PPHLN1, SYT11, DCAF10, MMAB, ARHGEF2, PNMT, LRRC37A, PLIN1, CHEK1, PROKR2, SUN2, RNF43, SLAIN1, CCDC77, MUC13, CHGB, DPH2, COXFA4L3, ESCO2, GADL1, FXYD2, RNF168, FRG1, LIPT1, ATP6V0B, BCAN, JPH4, TIGIT, SOX11, SSTR2, UMPS, FZD3, MYT1L, NGDN, NEDD4L, MR1, TMEM145, GON4L, NEUROD6, DMTN, SHF, RUVBL1, CLVS2, POU3F3, INPP4A, TIAM2, FABP7, ZNF532, HAPLN2, STARD5, ST3GAL3, HELZ, MEIS2, EZR, DSCAML1, ABCG5, RHBG, KDM5A, BCL7A, CXCL17, CCT3, LCOR, CHD5, ACSM3, MITD1, TMEM161B, MTMR4, RNF24, DMAP1, TCHP, CEP15, NTRK1, DCUN1D3, CACNG1, FXYD6, RHCG, MED1, PRKD1, PRKCA, MEX3A, AFG2B, IER5, PDGFB, BHLHE40, NFIX, SIAH1, PRKACB, CCNJ, ARL17B, NPM2, IQGAP3, ZFHX2, SSR2, FOXN2, B4GALNT3, CDIN1, PARS2, VEZF1, PAPOLB, NPTXR

Column: 41467_2025_56590_MOESM6_ESM.xlsx-Sheet1-Unnamed_34
Genes (85): PLXDC1, MALT1, DDX17, MEGF8, CDHR1, SDK2, PRCC, DNASE2, EPHA4, PRNP, MAN2B1, CBX6, MAVS, CIBAR2, GPCPD1, CEP112, JOSD1, TSGA10, SMOX, PPM1B, FNDC1, ZNF80, MTHFR, TSC22D1, PPARGC1B, TACC1, ABHD2, PCGF2, MEF2D, KTN1, KDELR3, PLOD1, PDGFRB, PABPN1, DHRS2, CSF1R, RNF220, ZBTB48, LACC1, MLXIP, TRPV4, B3GLCT, APOA1, MROH7, C12orf76, LMNA, PKNOX2, PLEKHH2, FAM43A, RABAC1, SLC7A8, PLEKHA2, CDH24, LASP1, PTER, AKNA, FAXDC2, KIF12, ABTB1, TAGLN, FOLR1, ASS1, MUC20, IRF8, GALNT10, APOBEC3H, RLBP1, CRABP2, STARD3, SLC6A12, FIBCD1, PEAR1, ARSI, STARD10, PCSK9, HSPH1, SLC50A1, GPR107, TNK2, APOBEC3F, STT3B, TSPOAP1, PIERCE1, IMPA2, JUNB

Column: 41467_2025_56590_MOESM6_ESM.xlsx-Sheet1-Unnamed_40
Genes (306): CBR4, PMF1, ENKUR, LRIG1, SLC25A26, MOB3B, RHCG, RNF168, PUM2, ZNF45, ZNF227, KPNA2, TMEM132B, GBGT1, FGF23, SERINC2, CHD2, GNB1, CD3G, RHOT1, NAGPA, PELI2, ANLN, PHLDA1, CDCA7, POU3F2, NRCAM, KAT6B, BARX2, PDSS1, RGS20, MARCHF3, FANCI, CNGA3, PDGFD, LIMA1, ANP32E, NOTCH1, ABCC8, CPB2, TICRR, KCNG1, DET1, NCAM1, SMS, ARL11, PLCG2, PLSCR1, TDRD5, SEC22A, GOLGA6C, FBXO21, KAT7, LDLRAD3, RCOR1, RPS6KC1, TTF1, FAM186A, SPAG5, QSOX2, LRRC1, PSMD11, CLSPN, HAL, ATXN1, SMC4, DNLZ, CSF1, H2AC21, PARP11, ECI2, USP28, ZNF223, KCNIP2, SEL1L3, HAS2, NIPBL, MYO3A, MRPS27, AARS2, AMZ1, GML, AXDND1, TINAGL1, POLH, UMPS, ZNF207, SEMA5B, CSK, BEND4, SPINK2, RHBG, ZNF408, AQP2, FXYD2, H2BC21, SOX3, PSMA5, LHX6, F2, JAKMIP2, KCNJ11, NR1H3, PRKCA, TOX3, YWHAQ, NUDT2, PUM1, TSPAN5, SORCS1, CCDC152, MELK, SAP30, ZNF222, DIP2B, ZAP70, MEX3A, RNF38, SH3RF3, SORT1, FAM186B, EXT1, H2AX, CLCF1, SPACA3, RBPJ, PRTFDC1, SLC1A3, RAD51AP1, DDAH1, SIGLEC15, PPCDC, ARX, CSGALNACT1, FOLR2, SEC11C, C6orf132, CKAP2, KCNJ10, DHX15, SPRING1, LRP4, UBXN2A, GINS2, RRM2, CDS2, TMTC4, MFSD2B, SPATS1, ZNF532, RAB28, KRR1, SPECC1, NKAIN3, STARD8, SOX21, BICD1, KCNK10, PEX10, RACGAP1, DDB2, GLCCI1, CNTLN, MR1, ZNF235, BTG2, UBE2C, TMPO, STXBP6, DYRK4, KCNH7, POU3F3, ZNF285, SLC1A2, TIGAR, DHX36, MYOG, TMPRSS12, MRPL16, TTLL11, SOX9, SAPCD2, CTBP2, GAS1, USH1C, MT1X, TFB1M, FGF6, TFRC, NEK8, TANGO6, TMEM131, MED13L, FXYD6, ZNF221, NFIA, IQGAP3, PLAUR, MAGI1, CCDC27, BCL2L14, NDP, KMT2C, CDH20, MRM3, LRRC63, NEDD4L, AKAP8L, BLID, PSME4, RSRC1, IAH1, SYT11, SH3RF1, PDS5B, ZDHHC13, FAM20B, TFIP11, PPP2R3A, VPS45, THAP10, PLEKHO1, NUBP2, KBTBD11, CDH4, HAPLN3, PIK3C2B, TTPA, NLGN4X, ACTR3B, ARB2A, MYL10, SMPX, ARHGAP21, GNE, VWA3B, ATP8B1, KIF23, MT3, ADNP, GFI1B, SLC14A2, SPINK5, LARP7, GDNF, SALL1, FOXG1, ZNF831, SCRG1, RALGAPA2, YTHDF3, HELZ, CRHR2, NLGN1, ANGPTL1, MB21D2, MTCP1, ARHGAP32, MT2A, BMPER, PTPRZ1, NMUR2, AFF4, KDM5B, RFFL, MRPS18A, FAM53B, TMEM79, HMSD, ARC, MACIR, RFC3, GOLGA8O, PHF20L1, CCND2, FAM217A, ADAMDEC1, PTPN4, MT1E, EEPD1, NIM1K, DCLK2, ACTL8, NFIB, SOAT1, TEX101, CES5A, FRS3, TBX1, DEK, ADGRL2, TRIM44, ZNF112, IRGC, RGMA, PEA15, MAP2, ZNF438, CKAP5, ID4, ATP8A1, ZNF180, KBTBD8, KIAA0319L, SLAMF6, INMT

Column: 41467_2025_56590_MOESM6_ESM.xlsx-Sheet1-Unnamed_46
Genes (222): SLC37A4, JMY, PLEKHA6, FLNA, LYNX1, ATP11C, BAIAP3, HSD17B2, NHERF4, LAMB1, CRYAB, PROCA1, KTN1, NYNRIN, HSP90AA1, NCSTN, GNS, MICAL2, COL8A2, ATP13A5, ARHGAP39, SNX18, FNDC11, RER1, AKAP1, LRTOMT, CFAP221, AMIGO1, FBXW4, FAM50A, PDE2A, TPMT, IGSF9B, LNX1, SCAMP1, ZDHHC7, LASP1, PIGS, SLFN12, SMCO4, EFHC2, IER5, IQCE, FGF12, CRABP2, CDH22, MUC20, ERLIN2, ARAP1, HIF3A, LYPLA1, AK8, SPACA9, CLIP4, PCCA, NUDT8, GALC, CPNE8, FAM117A, EWSR1, IGSF21, NAV2, TPST2, KREMEN1, ANKK1, RALGDS, CD44, LRRN2, PDGFRA, SLITRK5, GBX2, CCDC30, TACC2, GCLC, PHF10, EML5, BAIAP2, MAP3K8, THAP5, CLDN5, CMC4, DGKZ, PDIA5, GNAI1, SIGMAR1, UNC119, DPCD, JAK1, LMNA, ATP13A3, GLP2R, DNAI3, VASN, P4HB, SLFN5, ATP6AP1, LRRC4, BAHCC1, PHC2, GGACT, PRCC, TLCD1, ZNRF3, DNAJB9, ZFP36L2, TSPAN11, RASSF3, STEAP1B, WNT5B, PPP1R1B, MRAS, HINFP, BCL9L, SLC25A44, LCNL1, CIMAP3, PPCS, LIAT1, FAM43A, LHFPL2, SKI, RPP25, KLF11, RBFOX1, NIPAL3, LPIN1, GP1BB, LMTK1, CFAP54, AQP1, EMD, RAX, GEMIN4, CEP112, MDH1, SYDE1, CPLX4, CACNA1E, TMCC3, TPRG1L, ST3GAL1, DNAH6, TRPM7, PCBD1, ERC1, MOK, HGS, NOA1, NCKAP5L, DEUP1, ARHGEF10, NFATC2, ADGRB2, CEACAM19, SYDE2, CHKA, MCF2, MYLK, CFAP77, TREM1, MATCAP2, MLF1, XBP1, ISCA1, MPI, ZNF652, TBC1D30, TMEM63B, UNC5B, GRK2, PREP, TCFL5, LRRC73, GRIN2A, PLTP, GALT, STARD13, ARL4C, CA14, FSCN2, FOLR1, UNC80, PARD6B, CHRM2, STAR, STARD3, EIF4G1, DCAF8, FBXW5, UNC93B1, IGFBP7, UACA, PINK1, CTSC, NUCB2, AHCYL1, LMAN1, PPP1R3B, CLCN7, AMPD2, PPP1R13B, COX14, JUN, VWA5B2, EFR3A, FGGY, ATP7B, PTGDS, MORN5, CYLD, GHITM, GSTM3, NPDC1, ABHD2, RAB11FIP1, ILDR2, MATN2, MPZL2, SERPINA3, DUSP1, TRAF3, KL

Column: 41467_2025_56590_MOESM6_ESM.xlsx-Sheet1-Unnamed_52
Genes (325): NEDD4L, BORCS8, ZNF250, ACLY, CACNA1E, DCAF10, HECW2, PSMD14, C4orf50, USP49, EXOSC3, SLC4A11, SLCO5A1, CCSAP, ST18, AKT3, LPAR6, RBFOX3, SLC17A6, PSMA2, GLCCI1, AMER2, HUNK, SLC30A2, SAMD14, C2orf66, CORO2A, TRHR, PARP11, CDC42EP3, HRC, STAC3, CYP24A1, GLIS1, DHTKD1, HOMER3, USP3, MTFR1, ARHGAP15, NYAP2, EIF2A, ENSA, SUSD1, KIF5A, CARD11, BEND5, ZFHX2, RAB39A, CLEC3B, EZH2, FRMD4B, B4GALNT1, GABRB3, ZBED6, EOMES, NEUROD6, G2E3, PENK, UBXN2A, EFNB2, SLC44A5, PRKD1, SEZ6L, PIK3R3, MRPL44, MED13L, ATP8A2, DLGAP1, KCNT1, PPP3CB, PLA2G2D, TRIM36, PDE4D, TAC3, AFAP1, SGCG, LRRC7, RGS16, ARMC6, SLC35F3, SRSF11, BHLHE22, GADD45G, CAMTA2, SDR16C5, PKIA, CCR9, SOX11, CELF3, SLCO4C1, CLMP, SLC25A42, NSA2, GMIP, IVNS1ABP, PGAP1, ENC1, MLLT3, SLC25A47, GPR39, MRPL9, GRAMD1B, MMADHC, PUM3, OS9, PBX1, MSRA, IGSF21, GGT7, ACSM3, SEZ6, TATDN3, H2AC25, ACAN, GPR12, CUL1, PTBP3, TSHZ3, TOX3, ANKS4B, MEIS2, RTN4RL2, CSRP2, PSMD4, CACNA1G, PRMT8, CYTH1, ATP6V1G3, ARMC1, COPS7B, SLC8B1, KALRN, PRL, PAPPA2, MLX, GRIK3, PNLIPRP1, CKS2, VRK1, P2RX3, KIF5C, PDE6D, PHF14, TSPAN18, TBPL1, EXOSC7, KCNK12, CORO1C, PHC2, ELAVL2, CLK1, RASGRP1, CCDC82, ATP6V1E1, FOXO6, BOD1L1, PRSS55, ZC3H12C, POLG, GINS2, NFIB, POLR3A, YPEL1, MTNAP1, LYPD6B, PDE7A, IGFBPL1, GLS, PHAX, BRINP3, ELAPOR1, CDKAL1, MRPL42, AACS, SEMA4D, CEP170, NELL1, KIF26B, NAV3, FBXO11, TENM4, RNF180, EVL, MORC3, CRMP1, PLPPR1, WDR47, C16orf78, ABRACL, SOX4, BCL11A, CCNJ, SSBP1, TRPC4AP, DOCK4, OXTR, SEMA4C, KCNQ3, ZNF30, NEUROG2, STX6, AFDN, C7orf33, ADGRD1, SNX22, DISP3, TMEM158, GDAP1L1, ZC3H13, CERS6, NEUROD4, PANK3, GAP43, SCN3B, MFSD2B, NXPH4, POLA1, AUTS2, TP53I11, COCH, HHLA1, LIN9, GNB1, TCF4, DPP6, SLC24A2, EMX1, FBLL1, EML1, RPS24, HECW1, SLIT1, CHGA, CHAC2, PPP1R17, CRHR2, CLASP2, E2F1, PLXNA2, CRB1, RYBP, RP9, EPC2, POLE3, WIPF3, KIF11, RNF112, SPMIP5, DSCAML1, CCSER1, PODXL2, ELMOD1, PRSS51, TSPAN13, ZNF517, SSUH2, FRS3, BPIFB1, LCOR, SLC25A30, H3-3A, ANKRD36, SESTD1, FOXN2, RUNX1T1, NRP1, ZDHHC6, NDUFV2, KCNJ6, CYRIB, SSTR2, GNG2, ST8SIA2, CCDC112, RNASEH1, KLHL34, CEP63, TSPAN15, PAK3, HPCA, SCN3A, HP1BP3, ENOX2, CBFA2T2, CA6, EPHA3, RNMT, PPP2R2C, SYT2, STMN1, LMNB1, LBH, ARL15, MRPS35, CDK8, ELAVL4, MRPL46, IGDCC3, NEUROD1, SLC38A9, KLHL35, DIRAS2, NR2C2, NRCAM, MACROD2, MAML3, INSM1, IL7, ATP8B1, SLC4A7, DET1, CNKSR1, CMC1, TBR1, KLF13, TRIM11, CACNA2D1, KAT6B, NTRK3, CEP250, LMTK3, DCX, C9orf72, LYPD6, STMN4

Column: 41467_2025_56590_MOESM6_ESM.xlsx-Sheet1-Unnamed_58
Genes (322): GNG12, ZNF503, SLC2A10, FCGRT, STON1, SLC30A8, SMAD3, UBE2E1, PCCA, PLEKHA4, YAP1, PEX11A, MISO1, PNKP, IFT70A, SHROOM3, RASSF3, PGM1, UVRAG, KIF16B, MTHFS, TSPAN6, ENGASE, THEM4, DZIP1L, RAB31, BMAL2, S100A10, MYLK, OSBPL1A, COL28A1, SHISA4, ARPIN, EVA1C, AKAP7, CDK14, PIR, INTU, LMAN2L, DCDC1, SEC14L1, TIMP2, NCKAP5, TMEM165, SNRNP70, CRB2, ELFN1, MAP3K1, MOCS1, SCRN1, GGCT, ERBB4, HOXC4, BMX, SLC1A4, CLMB, RSRP1, VCL, TNFRSF19, HEXB, CFAP97, TNFRSF10B, RNF212B, MORN1, ITPR2, SPATA6, NAGLU, CD83, NOD1, GPR107, SAMD9L, HYAL2, STEAP2, ACOT8, TLE1, LRRC10B, ARMC9, EPHX2, SLC35F6, CRYBG3, CFI, TUBE1, EPDR1, UBE2E2, ALDH1L1, PPP1R16A, TCF7L2, FHL1, TMEM65, FOCAD, SH3D19, PREPL, PLCH1, SGSM2, MOSPD2, SNX18, PEBP4, WLS, PPARA, SNTA1, FLOT2, SNX19, TRAM1, ZNF846, AGTRAP, RCN1, APLP2, SFXN5, IQCH, SNX25, HOGA1, MAPK4, ATP10D, TRANK1, TLE4, KIAA1671, JMJD4, NEK6, SYDE2, CPEB4, CBR1, ACSS3, DGAT1, SERPINI2, DOK5, DPP8, PLTP, RANBP17, IFT57, FAM135A, GCLC, LMCD1, EPHX1, ZDHHC14, F3, SOCS3, CLOCK, KIF6, PCYT1B, ARRDC4, RBM23, COLEC12, ZFAND4, RPA1, SLC35F2, CHD9, NUCB1, TOB1, CD82, STK39, EFR3A, TNS3, CTNNAL1, MBTPS2, EMP2, GATAD2A, EIF5A2, WDR49, HAUS4, RBM7, CDC42EP4, PCBP2, CERS2, SIK2, SLC7A11, AJUBA, NPAS3, DNAAF11, WSCD2, EPB41L4B, FBXO44, INTS1, LRRN2, STXBP3, TPST2, NFE2L2, WWTR1, MEF2B, ID4, IRF2, CYP7B1, CTBS, PLEKHA2, ARHGAP18, SDC2, CTSA, COQ8A, HEY2, PITPNA, ZIC5, CLU, IMMP1L, TMEM47, EEA1, TACC1, BEND7, RMDN1, NAV2, PPM1H, UFL1, VRK2, TOX2, CDYL, HSDL2, LRRC41, ALDH3A2, TMBIM6, STON2, DZIP3, TXNRD3, WNT5A, ALDH7A1, SETX, ACSF2, ZFTRAF1, LMO2, FANK1, ABTB3, MAST4, CLYBL, UACA, GOLGA4, TP53I13, MYLIP, PDK3, ADAM33, SFRP4, SLC43A2, PRELP, UBTD1, MAPK10, NALCN, AAGAB, FREM2, MAPKAPK3, NEK9, PARD3B, MAP7, SLIT3, ALK, FECH, USP54, P3H4, AFF1, PDIA4, PPIC, EMC2, ACYP2, PPP2R5A, ITM2B, SLC30A1, FGFR1, CNP, LRRFIP2, FAM47E, MGMT, MPDZ, GNS, PSEN2, DPH6, CDH8, PDZD8, SPAG16, ITGA6, CNN3, NUFIP2, ZIC2, PRDM11, SUCLG2, ADCY2, ERICH3, ASS1, DDIT3, SMG6, ADAM9, CRYZ, PABPN1, IDH3A, MAPK1, CKAP2, PCDH19, MAN2A1, CCDC85C, ELOVL5, VCAN, MED25, ADAMTS1, FMO5, POFUT4, ADAMTS16, SNX24, DCTD, JDP2, MCL1, UROS, ENOSF1, GYS1, FAT1, LRGUK, LRP10, HSD17B12, MAP3K5, TYK2, GREB1, STPG1, IL6ST, DHX32, RMDN2, TMEM232, NPC2, MED12L, SNX21, HMGN5, S1PR1, FBXO2, MSX2, ATRAID, STRADB, CYP4V2, CDO1, TPRG1, CYP46A1

Column: 41467_2025_56590_MOESM6_ESM.xlsx-Sheet1-Unnamed_64
Genes (450): DGCR6L, MXD4, TRIO, MRC2, TMEM120A, RHOC, RBFOX2, SORBS1, COL6A2, GBE1, SLCO1C1, MT1F, FKBP1A, TRAPPC2L, CYP2J2, SBNO2, NTRK2, OTOF, B2M, EMCN, ARHGAP27, PRRX1, TMEM200C, ARNT2, GALNT16, CCDC9, NPHP3, TXNDC5, SLC4A4, TSC22D3, TJP1, PFKFB3, F3, PLEKHG1, BDKRB2, LAMC3, ANK2, SIGIRR, RAMP1, FLI1, PTGER4, FLVCR2, ZBTB7C, HRH1, SLC37A1, SERPIND1, ALDH3A2, UBE2D4, C1orf94, C6, TRPC1, AQP4, SNX9, COL6A3, MADCAM1, CXCL12, TRIM34, PDIA5, PAM, COQ10B, ACSM4, STAT3, SLC1A3, TGFBI, SH3BP2, EBF1, ARHGAP1, TFB1M, FOXD1, HEPACAM, CD180, MT3, LGALS1, C9orf152, CLIC4, CCND2, LRIG1, MEDAG, LSS, HTRA1, CDC14B, RNASEH2B, ZNF180, NQO2, CH25H, CAPZB, RHOQ, FAM81A, PAQR6, GAMT, NLN, ADAM9, SREK1, ANO9, ERGIC1, NFKB2, SDCCAG8, HABP4, TELO2, CA8, SLC6A1, PDE8A, NCAN, APOL6, SLC18A1, NANOG, MAP7D3, CITED1, MUSK, RXFP1, TNS4, CSF3, RGS6, SALL1, GFAP, EHBP1L1, NEK6, PRKAG2, WNT16, MMP19, BIRC7, ENTPD1, CYP2D6, RASSF10, DUSP11, TNFRSF1B, COL5A2, SOX21, MT1E, PMP2, LAMA4, DLX4, PIAS2, TGM2, PIRT, PRKCE, MT1X, UBASH3B, THBS1, TIMP3, KLHL5, ADAMTSL2, TAF6, RHOJ, RELB, ARHGAP26, S1PR3, MGLL, RAD21L1, ARFGAP1, CD68, EDEM3, EDNRA, MFHAS1, GPR137B, PTN, BMP2K, MOCS1, VPS9D1, PAMR1, SPACA3, SLC4A3, LAMC1, ERCC2, NPW, ZBTB46, IRF4, MCL1, HENMT1, A2M, METRN, ARHGEF7, CNGA3, GOLGA8R, HCST, BMP6, SMCHD1, EFTUD2, SLC51B, FOXK1, SLC9A9, ENDOD1, MLC1, TMEM204, OR1A1, CARS2, PTGIS, TNS1, PTCH1, TECTB, VWA3B, SLC14A1, GLIS3, FOXQ1, P2RY1, SLF1, ANAPC4, IKZF2, ZNF485, KCNE4, CHMP1A, ACAP2, LRRCC1, IL33, BBOX1, PAG1, SNCAIP, VWCE, PKDCC, POLR1E, SETD7, FASTK, TXNRD1, ARID3A, TWF2, C1orf54, DOCK6, TMEM217, OR52A1, FHL1, CLCC1, AGT, ECM1, BICC1, PSRC1, LRRK1, IGFBP4, CELA2B, CELSR2, CILP, GPRC5B, AGBL1, GARNL3, KANK2, IGFN1, CDCP1, BCAN, MLPH, NPL, FTL, UBE2F, GLI3, APC, NPAS2, EVA1B, LONRF1, PTPRE, C15orf61, SYT7, RHEB, MTMR2, SEMA5B, KLF6, PDGFRL, GSPT1, PHYH, C2orf72, C11orf96, SLC25A43, CDH1, AGAP9, SPECC1, TAF8, CASP7, NTM, TMEM237, PIR, ERBIN, DAAM2, SLC2A8, DCTN4, PSME2, TRIM47, ARHGEF10L, TRERF1, LRRC37A, LRRC32, ADGRV1, CCL26, DCLK1, COL6A1, PVRIG, IL23R, C7, ACTN2, ITGA11, SAR1A, SEPHS1, POSTN, GPX3, SLC44A3, RFPL4B, FNIP1, ATR, FADS2, FGF21, RAB20, PRP4K, KHNYN, COL3A1, ACSL3, FBXL7, FERMT2, FRMD6, COL4A1, CMTM3, BORCS7, MVD, RWDD3, TMX3, PLAU, HSD17B1, S1PR5, DST, SH3PXD2B, ITGB4, TLR1, POU4F3, ATG7, ITPRIPL2, PGLS, TNFRSF6B, ACTG2, OLFML2A, PPWD1, CNN3, DERA, GNB4, ACSBG1, BPI, BMPR1B, BOLA1, TNC, LOXL2, LARS1, TTPA, ANKFN1, FAM3C, MMD2, ADD3, KRT25, RAPSN, TWIST2, MR1, CHSY1, CDK5RAP1, EGR1, RAVER1, SLC14A2, GIN1, PABPC1L, EPB41L3, SLC25A18, PMEPA1, ARHGAP20, A2ML1, PELI2, RHD, FGFR3, CHST10, LPAR1, TNFAIP2, C1QL2, KCNK10, HTRA3, HEPN1, GLT8D2, LRP4, AIF1L, SLC7A10, PDE3A, HS6ST2, QKI, COL15A1, SORL1, ITGB5, ZNF32, RNF25, ADIPOR2, SLC40A1, JAM3, RFTN2, PLEKHM2, RASA3, IAH1, CAMK2G, SIRPB2, SREBF2, ADHFE1, CSGALNACT1, CRH, TTC34, YES1, WWTR1, FAM114A1, NR5A1, NMT2, PHC1, ACTR3B, FAM181B, L3MBTL4, NAGLU, KIAA1755, GYS1, RAB6A, TRIM22, BCKDHA, CHST2, RAX2, AFAP1L2, CNIH3, MAML2, LRP12, FAP, GJD3, DTNA, ANGPT1, FGFRL1, TOX, WNT6, TAF13, SERTAD4, GNAO1, DLEU7, LDLR, IL6ST, POMT1, TULP2, RAB2A, EYA2, HBG2, SPTSSB, WSB1, H2BC21, COL13A1, VGLL4, COL4A2, MNMIP1, ADGRG6, ETS1, DMTF1, APOL5, EEPD1, PIK3R6, CYP2B6, ZHX3, FUT4, SNAI2, PLEKHO2, BHLHE40

Column: 41467_2025_56590_MOESM6_ESM.xlsx-Sheet1-Unnamed_70
Genes (242): BMP7, STIP1, GRB2, ST6GALNAC2, NUP58, DISC1, TSPAN4, PIM3, LRCH4, LIN7C, E2F1, PPP1R3B, AGBL3, KIF20B, MYH10, DOK7, KLHL29, MSH6, ABCA7, CIAPIN1, TUBA4A, SPIRE2, ABHD14A, DDHD2, CIBAR2, VPS28, TCP11L2, BAD, ESRRA, FIBCD1, MAMSTR, CTSD, DPYSL5, CFAP65, ATPAF1, TM9SF1, GALR2, RYR2, ANGPT2, BCAS4, FOXJ1, ARL2BP, ZNF397, NSFL1C, FAM117A, MIB2, KCNA5, PLS1, PFKP, JMJD1C, WDR33, HOOK1, CYRIB, ANKMY1, CLEC19A, HSPH1, CCND1, MAD1L1, GGH, MYO1D, SMIM5, ASB7, CLUL1, POLR2D, PRKCZ, HUNK, RASSF7, SPC24, GLOD4, CBFA2T3, ERLN, LMNTD2, PDK2, EMC9, RBM47, FAN1, RDH5, INA, MCF2L, C10orf88, PAPOLA, NUTM2G, EPAS1, SYNGR3, CFAP99, BCL11B, ZBTB4, UPF3B, AK7, UNC119, PLK2, SSBP4, NEUROG1, EIF3D, SLC1A1, ROBO3, PEX11A, CHML, LSM4, PRMT7, PYCR2, DRAM2, IMMP1L, MROH1, ARHGAP45, PIGP, SPATA6L, BMS1, MTERF4, CRHR1, EML1, TXN2, DHRS1, LDB1, NRN1, ASPSCR1, MTMR6, DUSP28, SLC19A1, NMRK2, HERPUD2, MTFR2, CHCHD1, SLC2A4, CPAMD8, SMPD3, NR1H3, BRD3, SMARCA4, CYBA, GPR157, SNED1, SNX4, NISCH, EEF1B2, C10orf105, ZNF782, ELF3, ALKBH6, HORMAD2, MMAA, LPL, NR2F6, AS3MT, ECSIT, YBEY, LIMK2, ADAT3, FERMT3, ATP2B2, ARHGAP33, ATCAY, VWA1, SLC29A4, ABTB3, ZNF474, MRPS9, HEXIM1, OTUD3, HS6ST3, KPNA1, ZNF337, KIAA0232, LKAAEAR1, SRCIN1, EML5, GABPA, TMEM108, EPS8L2, IL2RA, GSTM4, SLC25A51, LINGO1, MRPS21, OSBP2, PTPN1, ZNF124, DUSP4, LTB4R2, MACROH2A2, ISYNA1, ZFR2, MEGF6, ZNF142, EMG1, SLC33A2, ZFYVE28, RNH1, POLR2I, LYPLA1, POP7, PNISR, MATCAP2, PILRA, ADSL, GTF3C4, CISD1, EP300, CSNK1G2, RAB3D, SERAC1, RHBDF2, SLC46A1, SYCP2, INPP5K, PUM2, ZBTB44, FEN1, CEP95, BTD, JDP2, PARD6B, ACAP1, MCAT, SCAI, TRAPPC9, TSACC, LMTK3, CNNM2, ZDHHC7, LINS1, PBRM1, GNG4, HDAC9, LLGL2, PRKCQ, RERE, EPOR, F2RL3, OTUB1, CARM1, DUSP12, CASZ1, TSTD2, CA14, ZNF317, CAPN10, CCDC157, ISG20L2, GNG2, DCUN1D2, PRRC2B

Column: 41467_2025_56590_MOESM6_ESM.xlsx-Sheet1-Unnamed_76
Genes (262): RHBDF1, NPAS2, MID1, CCNL2, LAMC2, LRRC52, TRAF5, CDC42EP1, HES1, RPA1, ODF2, CHST5, FAM234A, FAM20A, EHD4, ABCA9, ATP6V0D1, ADAM9, PARD6B, PGAP6, NME4, IL32, MCFD2, RGCC, RCVRN, LGMN, ZFP36L2, ISYNA1, C7orf57, SH3BP1, INAFM1, ITPR1, CYP27A1, EDEM2, MYOZ1, HEXIM2, FOSB, EGFL6, PRX, COL26A1, SEC14L6, SYNGAP1, POFUT4, ARL8B, ALDH9A1, CHEK2, CERCAM, CLIC6, SUMO3, PEBP4, AAGAB, EFCAB6, RHOQ, TGFBR3, ZFP41, NFYC, ADAMTS12, C1QTNF6, HYDIN, GALM, MMP25, APLP2, C5AR1, HSD17B14, TCN2, ALDH1A3, CRISPLD2, COL18A1, NPAS1, CPEB2, CAPZB, CYTH3, HESX1, PLEKHH3, VASP, SLC35E4, LMX1A, PHF1, TANC1, TCEA3, ARHGAP28, EPAS1, IQCH, NXN, SSH1, RELB, LAMC1, BCAT2, GSG1L2, GNG12, ZFHX3, SLC45A3, RXRG, SAMHD1, POLL, MAEA, HLA-DPB1, NTN5, TNS3, PRELP, TMBIM1, SMAD3, LEF1, SLC25A37, FTL, ATP11A, CERS2, EML4, STAT5A, PCBD1, TEAD4, GOLGA2, ERMN, IFT22, ZNRF3, DGKQ, GDF15, KRT8, WLS, KAT2A, TMEM129, RASSF9, PALD1, SLC39A7, EMID1, TRIM56, PLEKHA4, TULP2, FKBP8, GALNT10, CYS1, CSRNP1, IGFBP6, KDELR2, TNS2, EFHD1, TRIOBP, RAVER2, KRT18, TSPAN9, SLC35F5, JUND, TRADD, CUX1, TTC7A, SIX5, KLHL36, MYADM, RGL2, PCBP2, SRSF8, PRKAR1A, ZNHIT1, ZNF106, CABLES1, ECEL1, DAPL1, PLEKHA2, ID3, ZNF19, CHSY1, VWA8, NFATC2, RIBC2, RGS9, TACC1, HSD17B1, VWA1, LYNX1, KANK1, HEMK1, RD3, DUSP1, TTC21A, CUL4A, NAGLU, RGS11, SSBP4, CEBPZOS, ARHGEF3, EML3, CCND1, PPARA, SYDE1, PITPNA, NAA60, TCEANC, DPCD, CX3CR1, IFI30, ACTR3, LITAF, CACNA2D2, PIGQ, DCN, ABCA8, AKT2, EMP3, BHLHE40, LGALS1, CACHD1, POFUT2, LIF, GAS7, GANAB, ERCC2, SOCS1, AP3D1, BCAR1, CTDSP1, SESN3, ZBTB9, DIRAS3, COQ4, SMAD6, SLC30A1, MIB2, TMSB4X, FCRL4, WIPI1, AMHR2, STC2, ABCA10, DMWD, AXIN2, PRKCZ, AIFM2, CLMB, AHNAK, RIN3, DHX32, VCL, BLOC1S3, MPG, RILP, KDELR1, TPPP3, ROR2, SERPINF1, SNX19, PDP2, CUTA, FAM89A, CMTR2, IL17RD, CAPN3, FGFR1, EHD2, C16orf90, B3GNT9, DIO3, TXNDC11, NUCB1, FBXW4, MRPS6, ERGIC3, SLC5A3, IFRD2, TM2D2, SERTAD1, SWI5, TIMM13

Column: 41467_2025_56590_MOESM6_ESM.xlsx-Sheet1-Unnamed_82
Genes (161): HIGD1B, TIGD1, TBC1D14, LRRC57, CEP57, CNTNAP1, CACNG1, DAO, MTA2, RXRB, TRMU, CNOT9, ELFN2, SUMO4, NAE1, RBSN, GNG3, AMH, LRP11, CNTD1, INCENP, NAV1, PPP3CB, SOX10, KIAA0513, SF3A1, TMEM87A, RAB4B, PDE6D, KIFC1, RGL1, SMC1B, KCNG1, SLX4, TM2D3, NOL11, IST1, PRUNE1, XTBD1, LRRC36, RAB11FIP3, GTSE1, RTN2, APAF1, RPSA, USP42, TLE6, ESPL1, DAGLB, GNPAT, CAMKV, OLA1, AP3M1, HNRNPR, H1-0, CALM3, MFNG, CYTH2, CACNG7, WDR48, INTS7, KIF18B, CISH, TTBK2, ARHGDIG, UCK2, BTBD8, EARS2, FOXK1, NDRG3, CYTIP, SNRPA, POLR2F, DCTN5, GGT7, PRDM10, KCNE2, ASCC2, FBXO46, MYL10, KIAA0232, TRAIP, CIRSR, MATCAP1, CALM2, ZWILCH, VPS39, ADAM32, TMEM143, MLLT11, PDE12, PAPSS1, FCRL2, HRK, SF3A2, MED30, CDK11A, TRMT10B, MLX, UNG, MTCL2, SACK1E, FGF3, RIMS1, ZNF554, CDC42EP3, ZNRF1, DPM1, MSH2, UBE2G2, FRMD4A, CKM, FCRL3, EXOC8, SLA, SVOP, STAT5B, GNG8, PHLDA1, VPS52, SPHK2, VGF, TMEM240, SPRING1, B3GAT2, HFM1, IGFBPL1, RUVBL2, CHST10, MCF2L, CARD10, PARVB, SP3, SGTA, CREBBP, CDC7, NEURL1B, PITPNC1, ZNF81, NDUFAB1, NAT16, CHCHD6, ASRGL1, FOXM1, CRTAM, ZNF182, KCNIP2, TRIM14, LHX2, ARPC5, SCGB1A1, GFOD2, ZNF23, SP9, NUMBL, NTRK3, CEP250, SRSF10, BPTF, HAUS2, PNRC2
